Paper: PMC12331497 (part 2 of 3)
Source: Rummagene, which extracts columns of genes from supplementary tables. Genes are given as human symbols even where the study used another organism, and not in the table's order.

Column: Table3.xlsx-Sheet1-Unnamed_1
Genes (1291): TRIM33, PIGZ, PJA2, DPYSL5, DCAF6, GLS2, ATP1B1, SLC4A1AP, TFB2M, SNURF, PKNOX2, CAMK2B, ATRNL1, RBMX2, FBXL16, GLCE, MAPT, EPHA4, YARS2, NDUFV2, MPP1, ATP6V1C1, HBA1, NCAM2, SYT4, SCG2, TSPYL5, ATP5PO, SUPT4H1, FSTL5, AFTPH, PLPBP, ALDH1L2, YWHAH, AP3M2, ABLIM2, UCHL1, VIP, ERC2, SYP, PRPS1, DNAJB9, BEX3, CACNA2D3, DHRS7, POP7, GPN1, ATP2C1, SUPT6H, VMA22, ACP4, SIAH1, LTN1, EPB41L3, MOAP1, DNAJC19, UBQLN1, CXADR, B3GNT6, NSF, REEP5, MGST3, MAPK6, SPHKAP, SLC29A1, MTMR9, PACSIN1, NECAP1, LMBRD1, TRIM48, NCKAP1, SLC1A2, MBNL2, CORO1A, CENPT, ANKRA2, EAPP, CDC40, AGPAT1, THOC7, CHCHD2, ACO2, OR2T11, DNM1L, MPC2, SDHA, RTN4IP1, BASP1, GNAO1, NELL1, ARPC3, NIF3L1, CNKSR1, ARHGAP32, ITPR1, DYNLT2B, CMAS, PSMC6, LMBR1, SST, PFKM, NPTXR, PABPC1L2B, CLTB, RCAN2, CX3CR1, NCDN, API5, CDKN1B, NALF2, TMED5, NEU1, TMEM158, NEGR1, TBR1, SLC30A9, SLC25A12, TMEM130, SLCO1C1, PSMB2, NECAB2, SKIC8, LONP2, APPBP2, DNM1, CACNB2, CLTC, DNAJA2, IPO5, HSD17B12, CHMP4B, CHGA, KCTD8, DSTN, NNAT, MAL2, C1QBP, KCNIP4, MDH2, XK, ATP1B2, DNAJC27, CHMP2B, LDOC1, GAD2, ENO2, MORF4L2, GLRX, MRTFB, SIGLEC5, ENPP4, MAP1A, INA, OMG, OAT, BCL11B, DOC2A, MOB4, NDFIP2, TUBA4A, ACTRT1, CADPS, FXYD6, EMC4, CITED2, GABRA2, ZYG11B, RAB6A, KIF21A, AP2A1, PPT1, APBB3, RPRML, CERS6, SEC61G, DERL1, H2AZ1, KLC1, RAB11A, TSPAN13, COPS5, SRSF3, PREP, MTMR6, PRDX5, ATP6V1D, IARS1, HNRNPD, RELCH, DCK, BTBD10, PRKAR1A, HNRNPA0, ATP5MG, RNF175, AMY1C, GPI, GABARAPL2, PNMA6A, MLF2, RWDD2A, RANBP6, ATXN10, MRPS30, CADM2, KPNA3, CDH8, TMEM200A, TM2D2, COX7A2, SLC8A2, DAPK1, TBC1D7, UBE2N, HIGD1A, SLC25A44, PCYOX1L, SNX4, TIMM23, EIF1AX, JAZF1, CKMT1B, MAN1C1, FAM50B, PFDN4, SYT1, GOLT1B, OTUB1, CSNK1G3, VAMP2, TRIML1, SNAP25, DNM3, LENG8, G3BP2, PLCL2, PGBD5, MED10, B4GALT6, GABRG2, PSENEN, ADGRB2, GABARAPL1, SLC35A2, VPS50, FHOD3, VAT1L, HMGN2, PHF14, FMN2, CUL5, CAPNS1, WDR37, EPHA10, PGRMC1, NGRN, RGS4, SLC35A1, RAB5A, NR1D2, SNCB, GLMN, CHGB, ARHGAP20, ARF5, KIF3A, ATP6V1B2, ME1, TSC22D2, RPS6KL1, NOMO1, OSBPL10, CD83, NLGN4X, SPARCL1, STX1A, YWHAG, NSG1, TOMM70, ATP6V1E1, CDH10, MTCH1, REEP1, VSTM2L, EHD3, PAK1, STAM, SDCBP, PSMG1, MAP4K3, SLC35G2, ACTG1, EPHA8, PTDSS1, TMEM59, GLO1, GNA14, PTPRT, PLPPR5, NKIRAS1, HNRNPH2, PITPNB, TIPRL, KCTD13, MICAL2, SLC12A5, ACTR10, TAF9B, ITFG1, TM9SF2, BEX5, RSPO2, SRP72, MSMO1, PPP1R2, WIF1, PSMA3, GOPC, PTPRN, PRUNE2, KRAS, SLC2A11, PREPL, ASNSD1, AZIN1, GJB6, SCAMP5, CAMK1, HSP90AB1, COX7B, HPCA, TSPAN7, SDHD, ADAM23, AGRN, GRIN2A, RAB6B, TARBP1, UNC50, ERH, UBALD1, PCDHB4, COL5A2, SLC1A1, BSCL2, EPHX1, FBXL2, VAMP1, ARHGEF3, PNMA2, RNF38, PSMD1, HS3ST2, BEX4, ICA1L, CARTPT, PDHB, CHN1, SCAMP1, TMEM126A, SNCA, RCHY1, FHL2, ADCYAP1, COPS4, MECP2, ANAPC13, RCN2, GPRASP1, TSPAN3, AP3S1, LY6E, GRM1, NPY, TMOD1, BZW2, SLC25A46, TUBB2B, CLTA, PSMD10, CCND2, PACS1, HACL1, BRINP2, CAPRIN1, KLHL9, ZMYM4, CACNG3, DIRAS2, MGRN1, ARF4, SRSF7, PTPN4, TMEFF1, MRPS27, TANC2, PPME1, ANKRD34A, TPRA1, TADA1, NFU1, UBE2W, CCSER2, CXCL17, STAT4, NUAK1, GDAP1, TCEAL2, TPD52, SLITRK4, YTHDF2, PTH2R, PSMC2, EID2B, SLC17A6, PPP2R2B, DTD1, EXOC6, CDH12, CLPTM1, TAGLN3, STRAP, OCIAD1, BTBD8, HCCS, TXN, GPR88, SCN2B, FABP3, EGR1, NDFIP1, PNCK, ZNF385B, SLF1, SLC17A7, ISCU, SCN3B, KLHL12, PPA1, EPS15, TMEM209, THAP10, MOXD1, KLHDC9, SYT13, ASTN1, JADE1, FHIP1B, LIN7B, RASL11B, LRFN2, FBXO34, POLR1G, NDRG3, RERG, NUDT11, GDAP1L1, UBA1, MTERF3, PHYH, NOL4, BCAT1, ANKRD29, APBA2, DPY30, ATAD1, STXBP5, ATCAY, LZTFL1, SLITRK5, ARL1, RPA3, PIK3CB, FOXRED2, NDUFB3, LRRC4C, TOR1A, ATL1, ACTB, PTPRO, R3HDM1, RAB22A, RTN4, TMX3, CALM3, ASNS, MBLAC2, LCMT1, LRFN5, PDE4D, CAMK1G, AKIRIN2, DPP10, MAPK9, PRKCE, DENR, AKAP6, SIGIRR, DDX24, TMED2, TMEM198, ISCA1, NEUROD6, STAC2, CLIP4, DLGAP2, JPT1, EMC1, TSPYL1, PLCXD3, LRRC3B, KHDRBS1, RUNDC3A, CCL8, ZC3H15, ENOPH1, RPRD2, TCEAL1, FAM3C, LAPTM4B, GOT2, ANKRD46, NPTX2, PCSK2, FAM81A, GRIA2, VGF, ACTR6, UBE2T, TMED7, ITM2B, CFAP36, GATAD2B, CYP2C8, RAPGEF4, RPH3A, EEF1E1, RALB, HPCAL1, ACAT2, SPATS2L, NDUFS4, KCNV1, TAFA2, RAB11FIP2, NSG2, BCAM, DCUN1D5, TMEM97, LMO4, CAMKV, HS6ST2, UBQLN2, PNMA8B, KIT, TM7SF2, TUBB2A, CIBAR1, HPRT1, AUH, SUSD1, SEH1L, SCHIP1, CYP3A43, CACNB4, KLHL42, GLRB, COL24A1, ENC1, OR52N2, COX6B1, PGAM4, BNIP3, TERF2IP, SKP1, SACS, YJEFN3, DOCK3, CHST1, NEFM, CHMP5, CCK, EIF2S3, RGS7BP, OCIAD2, GET1, ZFAND5, PAM, MRPL1, ZFAND1, DCLK1, PEX11B, CDK5R1, TRAPPC6B, CHL1, CCKBR, TPM1, MTMR12, GSTO1, MMD, SLC16A14, TMEM14B, RRAGB, SIPA1L3, TRAF7, KPNA1, MFF, PPP3CA, GABRA5, SNRNP27, NDEL1, GPRIN1, LSM3, CALY, PRC1, FIG4, OLFM2, SLC20A1, IQSEC2, EIF4EBP2, FRMPD4, SPRED2, DUSP28, THY1, MAPK1, SLC35B1, YPEL5, LAMTOR3, ME2, COX8A, HECTD1, GNG3, LRRC49, DYNC1H1, SNRK, RABGEF1, SLBP, ATP1A1, PRKCB, LARGE1, ANKMY2, MGAT5B, PARM1, ACRV1, LGMN, UBA5, STXBP5L, KCNF1, MAGI2, P2RY12, CTXN1, NDUFC1, PNPLA2, FRMD4A, UBB, STX12, SMYD3, ACP1, UQCRFS1, SARAF, MTX2, ASPH, FKBP1A, SUMO2, APOO, UBASH3B, PNMA1, POLR2B, PCMT1, TXNL1, HOXB6, TERF1, GNPDA2, CLINT1, ZSWIM4, KIFAP3, PSMD6, RASA1, SLITRK1, PLXNB3, PMPCB, BHLHE22, ATPAF1, MACROH2A1, RASGRP1, SRSF8, SLC30A3, FZD3, LDB2, PPP2CA, PPDPF, PIP4P2, SNRPA1, NDUFA12, MBP, TUBB, USP11, COX5A, DDT, ADIPOR1, GPRASP3, RBM11, TP53BP1, ITGA7, COMMD10, CSRNP2, AFF2, RNMT, MAGEE1, NCOA7, SLC16A2, CABP1, ELMOD1, FKBP1B, NUDT21, KLHDC2, CNTN3, TLN2, MTMR7, CPNE8, SLC35G6, FBXO3, ZDHHC17, FOXJ3, STXBP1, SNRPN, LYPD3, TMEFF2, RTN3, AGL, LANCL2, PFN1, GNG10, MCF2, CEP41, NME5, GNAQ, ST6GALNAC5, RAN, RIMBP2, NCEH1, PID1, TPI1, MED1, KLK7, NECAB1, DMXL2, TRMT10C, VPS36, PPEF1, STAU1, SLC39A10, CAND1, PHF12, FRMPD2, SULT4A1, CPE, MAP2K4, MCTP1, IMP3, GPRASP2, TBPL1, FBXO33, APLP1, NBEA, APLP2, KIAA0513, LRRC7, DRG1, SECISBP2L, SYNPR, RAB2A, SORL1, SRD5A3, OLFM1, SRPK2, SATB2, HNRNPK, UQCRB, MPPED1, SMS, ARHGEF9, PRSS35, ZNF84, DYNLT3, MAP2K1, COA3, CYRIB, EID2, WASL, FAM234B, GLRA2, PAFAH1B1, PPIAL4A, KLHL35, SRPRA, TPPP, CHCHD10, NELL2, PRKAR1B, TMEM35A, GDF10, DPP8, ELMO2, GRP, AP3B2, MMADHC, HERC1, CA10, SYBU, SPCS1, PTPRK, RNF19B, PRDX3, UQCRC2, CHCHD6, GCA, SHISAL1, TNFRSF21, CYGB, VSNL1, AP1S2, FHL1, IGSF8, CRH, SUB1, PRRT1, QPCT, MYH10, OXR1, SYN2, FAM135B, AP2S1, FZD1, PTS, BNIP3L, RGS6, TNFRSF10C, RBFOX2, SUMF2, ELAVL4, FH, NAP1L2, TMEM163, STARD3NL, WDR47, MAP2, RUNDC1, DPM1, RBFOX1, CPNE4, PI4KA, TESPA1, RFTN1, BTF3L4, BSN, SLC25A5, CIRBP, UBE2E2, SKAP2, MAPRE3, CITED4, OR2T12, NAPEPLD, SCOC, RRAGA, GPM6B, VPS29, AMN1, TBC1D10B, CAB39, EEIG2, GPR137C, PFDN1, DDX10, ANKRD50, ARL6IP1, CADPS2, FTO, PDE1A, ABCC12, AIG1, PCSK1, SDHB, SRSF2, HPCAL4, STEAP2, TUBB4B, NDUFB5, DACH2, F8A1, SCAF1, CBLN4, CPLX1, ZNF25, MFSD6, MYT1L, SMAP1, PPM1H, SYNJ1, OPRK1, PGAP1, HSPH1, CD47, CREG1, CAPRIN2, NRCAM, GLRX3, SGCA, SGIP1, TOX, EBNA1BP2, NAP1L3, SYNGR3, ATP1A3, APEX1, RAP2A, ZCCHC12, TBCA, GPR19, CBX1, NOMO2, PTPRN2, GTF2H3, SPOCK1, TMSB10, UQCRHL, UBE2V2, SLC25A4, PTK2B, LDHB, CISD1, AP2M1, CALM1, RAD23B, PCNP, ENY2, ATP6AP2, CHRM1, NPHP3, RTL8C, EFCAB7, VTA1, PWWP3B, CBLN2, CPNE9, PPP3R1, OLFM4, NPDC1, PAIP2, PSMD14, HERC6, EAF1, RAPGEF2, SUMO3, DNER, NLK, IER3IP1, RUFY3, TXNDC9, RALYL, MRPL3, SEMA4F, COPS3, ATP2A2, RTN1, IMPA1, VMP1, RNFT2, EGR3, ENPP5, NCALD, RAB3GAP2, INSM2, METAP1, HOXA6, ACTL6B, BEND6, CAMTA1, SC5D, TERF2, B4GALT5, RANBP1, LRRN3, HLF, ELAVL2, PDHX, UNC13A, NPTX1, WBP4, CSAD, COX6C, PCP4, LANCL1, PDCD6IP, NXPH1, CDH13, SEC61A2, HABP4, PTMS, PCDH19, PLPPR4, SSBP1, HUWE1, GNG2, CA11, GABBR2, HMGCS1, VKORC1L1, MAPK8IP3, GRPEL2, DMTN, RIT2, NETO2, SUCLA2, KCNK1, GRIN3A, SRRM4, CDK14, OAS1, MTPN, PDE1B, DHCR24, HSPB3, GABRD, VDAC1, GOT1, CEND1, CUL2, CLDN9, ETNPPL, DYNLL1, NRP1, GPAA1, PRMT6, CKMT1A, KCMF1, FEZ2, NDUFA1, OPA1, PTGES3, KCND3, TMEM178A, STMN4, ACTN2, PHLPP2, ERI3, SLC9A6, NRN1, DDX1, ATP6V1G2, KIFBP, EPM2AIP1, SVOP, RGS7, ESRRG, SLC13A3, SRSF12, GPR22, BRWD1, COX7A2L, IGSF3, COPG1, CNIH1, CCNH, NAPB, FAM174A, GRM8, PXYLP1, SCG3, XPNPEP2, CPLX2, GNAS, TUBA1B, CCNT2, VBP1, LNX1, SERINC1, PNMA3, FAM162A, KBTBD6, BRF2, OLA1, RAB18, STAMBPL1, CCNDBP1, CALM2, ASIC2, TTC19, MET, ATP5PB, SCP2, ATP5PD, SMIM43, MRPL15, NDN, RASD1, PRNP, CAP2, SMAP2, PSMA5, VPS35, TUBA1C, SPINT2, TRO, OXCT1, UTP14A, SLC6A1, EIF1B, GALNTL5, AGK, ANO3, GPC5, TMEM106B, WBP2, TSNAX, ARX, PRPH2, TTC7B, CREG2, STX6, ACOT13, PPP1R14C, ICAM5, WDR54, FCRLB, AMPH, MRPL2, SCG5, HERC3, DYNC1I1, NDUFAB1, MAP1S, NRGN, KIDINS220, BMPR2, ARF3, DLD, VPS4B, STMN2, YWHAB, UCHL5, RETREG1, UBC, MAK16, SCO1, COPE, GRINA, PCDH20, PAK5, RAB15, TSC22D1, TRIM23, PRKCG, HYCC2, OLFM3, FGF23, TCEAL7, ATP5F1B, DPY19L1, LDHA, ATP2B1, CYP26B1, KCND2, RNF14, TUBB3, HEATR5B, PCDH7, XKR4, WDR7, PCDH8, MINDY3, ZNF365, NPM2, SH3GL2, ARMCX5, ARMCX1, PDP1, CDO1, HYOU1, PPP3CB, GABRA1, DIO2, CLASP2, ASF1A, RAP1GDS1, ZDHHC23, PDCD6, EIF4A2, KRT222, LONRF2, COXFA4, RIDA, CHRM3, ADO, N4BP2L1, RPL15, NDUFB6, RALGAPA1, DHX36, YTHDC2, ZMAT3, SSX2IP, AASDHPPT, ADGRB3, SV2B, NUDT7, PLEKHA5, TMEM14A, SCRG1, ALDH5A1, CCDC85A, MAGEH1, KCNB2, MRPL32, USP5, ADCY1, GGCT, CNTN1, NEUROD2, PAPSS1, TBC1D9, ELOVL4, UBLCP1, NAP1L5, ADGRL1, ZNF184, L1CAM, EXTL2, NEFH, STAU2, HINT1, SEC23B, MRPL50, WASF1, EPHX4, MEF2C, UBE2K, BOLA3, GLS, TUBA1A, CNOT9, RTCA, LINGO1, DIRAS1, DLX1, ATP5F1D, RAPGEF5, ZSCAN18, KPNB1, TOMM20, ABCE1, PRTN3, SLC6A17, ACSL4, PCSK1N, LRP11, IL33, PPIL1, PLK2, HOMER1, NT5DC3, RAI1, GSPT2, BEX2, CHMP1B, STMN3, TMEM132D, SERPINI1, NDUFV1, OCA2, ATP5F1A, MAPK10, EPHA5, TRIM51, DCTN3, PPP1R12A, OGDHL, SOSTDC1, YEATS4, NEDD4L, NAV3, PNMA8A, SNX10, HSPA8, ARV1, OSTF1, TCEAL6, SNAP91, UQCRH, SOWAHA

Column: Table4.xlsx-blue_module-Unnamed_0
Genes (1945): ATP2C1, MSRB1, TNFRSF1B, PCF11, GAREM2, RAB9B, SIPA1, KIAA0513, APOLD1, RAI14, RNF141, AP1S2, GABRA1, LRRC32, DPF2, ANKRD50, STAB1, SLC2A1, GORASP1, INPP5D, JADE1, GPR4, TOMM34, CDH8, DAAM2, EPB41L3, RASA1, TRPC1, SHROOM2, CFH, STK3, RPL18A, ITPKB, CAMLG, BBX, CYP2E1, ASNS, NDUFAB1, GLRB, COBLL1, YAP1, ZNF581, CFDP1, NKRF, ACBD7, NCBP1, ITPR1, SLC30A9, SPRED1, PSMA4, ID1, CDK5, FEZ2, WDR37, CPEB1, RPS19, TMLHE, KIF13B, RXRA, DLGAP2, ROMO1, RUNDC1, GLCE, RBFOX1, ALDH6A1, ICA1L, KCNA1, PHF14, RIMS3, TPMT, AKAP6, FOXN3, SOX13, CCDC102A, NOS3, NPTX1, TLK1, RNGTT, SLC22A23, VSTM2A, RPL12, LEPROT, LCP1, PHTF1, GADD45G, VSNL1, PHB1, HIF3A, BEX1, SIX5, SCARA3, STX6, AZGP1, OLFM3, ATP6V1C1, TIPE3, CETN2, GOPC, TXNL1, ZC3H12C, UBA6, RPRD2, CUX2, RASL11B, ALKAL2, GNG7, WNT10B, LANCL2, DYNC1I1, BAG3, PDGFRB, AK5, POP7, DAXX, FZD3, MOAP1, RHOU, LETMD1, APOL3, CRYAB, PTGFRN, ZNHIT1, SLIT3, RTL8C, SLC39A11, EBF1, ARHGEF9, UBE2T, LMO4, IMPA2, ANKRD46, HCST, ZDHHC23, HS6ST2, NQO1, SLC15A3, DYNLT5, MAPRE1, RNF135, LONRF2, MDGA1, SLC25A14, CACNB4, TSPAN5, EEIG2, PARM1, PFDN4, NAP1L1, SYDE1, CYP4V2, BEND6, SLC24A2, SLC25A44, UBASH3B, BHLHE22, SLITRK5, PLAC9, RARRES2, ARHGAP19, ARL6IP5, EFS, NDRG3, FAM81A, SCN2B, ITSN1, KIAA1958, NOL4, OCIAD2, CRH, RHBDF2, HS3ST2, CDH22, CSMD3, CHKA, ANTXR1, H2AJ, PCED1A, RAD23B, HOMER1, PSD4, MRPL15, STMN3, IRF9, HBP1, PPP2R5A, ANKRD34A, PNMA3, LNX1, RTN3, SLC39A1, PRKCB, DNAL4, KRAS, SNTG1, RPL4, OCRL, VAMP4, ARRDC4, TTC31, ERO1A, GGCT, DDIT4L, HMOX1, ALDH7A1, GIMAP4, VGF, FIG4, AXL, IFITM2, POLE3, FOXO1, RNF38, RBMS2, CRISPLD2, FOXD1, KHNYN, PARP9, DMXL1, ATP6V1B2, RAB40C, NPY, BEX3, FXYD6, SLC4A11, SYTL4, RFTN1, TUBB4B, LRP10, STING1, TMEM183A, NET1, TBX2, TMBIM1, PRRT3, ITGB5, EBI3, COX7A2L, OPA1, CAMSAP1, RALYL, NECTIN3, MAPK6, SELENBP1, SRGAP1, LGTN, PLXDC2, HSP90AA1, B3GALT2, GABRG2, NXF1, TMEM178A, PYGL, DEXI, SIRT2, CREG2, FERMT3, LRP4, H2BC12, SACM1L, CAVIN1, DECR1, ACSS1, STXBP5L, HMGCR, H3-3B, KLHL42, GSTM5, VANGL2, SEC62, MAD2L1BP, RWDD1, AP3M2, SLC4A1AP, MEGF10, SURF1, RPS3, HEY1, PKP4, RUFY3, DLG2, CCDC6, YY1, ORC4, NXPH2, ALS2, CAMK2N1, BBS7, LAPTM4A, SERP2, TDG, HLA-DMB, FGR, OSBPL1A, COL24A1, PLEKHA1, LRPPRC, FAT1, SP1, IGF2R, HSPB2, DCAF4, MYBPH, HBEGF, TPM1, ARL6IP4, SUMO3, MYT1L, USP16, SMO, EIF4A2, SLITRK4, SPATA13, RIMBP2, TRIB2, AMPH, COL6A1, SPART, PHF19, NPY5R, FXYD5, GSPT2, BCKDHA, HSDL2, IL4R, CDC40, TERF2IP, DUSP14, ELOVL1, SELENOI, HMGCLL1, TSPYL5, LRRC49, CCKBR, PCSK1, OLFML2A, FGF12, EPB41L2, TLR5, PLD1, ATP6AP1, MVB12A, SPATA2, MYOM1, GUF1, TRAK1, MTF1, RANBP2, MAPK13, SCN4B, TENT5A, ZNF326, CYTH4, ISYNA1, ROBO3, ATP6V1E1, ZHX3, NFIB, MYH10, TOPBP1, YPEL4, DLK2, ST6GALNAC5, TRIB1, OFD1, CSRP2, RTKN, TIPRL, ZC3HAV1, PLA1A, PLPPR5, LRRTM2, TDRD9, PLCE1, PSMD1, TXNDC9, FBXO45, OPHN1, HLA-DMA, RSPO3, SMOC2, PARVG, ANLN, NXN, SAMD4B, PCYOX1L, KCNIP4, POMT2, UBXN2A, PDE1A, NUAK1, FGD2, DHCR24, TMEM181, STMN2, CD83, CAMTA1, PBXIP1, HEYL, GOLIM4, SLC7A5, SLC16A9, SLIT2, PCSK2, MCF2, NETO2, SCG5, DOCK1, HYCC2, KIAA1217, TLN2, FRMPD2, YES1, NEFM, PLEKHA4, PTPRO, RARB, PRRX1, TNS1, SLC16A3, DOC2A, TAFA2, ADH1A, ATAD1, NLK, KLK7, NTNG1, MYH11, SRP19, RAB6B, CDK2AP2, CARHSP1, MFGE8, PALLD, DMPK, OLIG1, CFD, SOX18, CCDC97, PPP1R2, SLC9A6, ENC1, AKR7A2, VRK2, CAVIN3, S100A11, ITGA10, OLA1, AEBP1, NOSTRIN, NHERF1, APLN, ARMCX5, NEGR1, CERS6, IL18R1, SERPING1, PNMA2, ENHO, ORMDL3, MTMR4, MBNL2, RCOR3, CALY, ZNF544, WBP1, ASPH, ECH1, TBR1, NES, TARBP1, FAM174A, NDEL1, CSF1R, FGFR1OP2, DPP10, KLHL3, KLF2, CYP2J2, FRAT2, IER3IP1, ASCL1, CYCS, MSH2, PHF21B, FHOD3, NIPSNAP1, TJP2, ZNF385B, TSPAN13, ALPL, ARHGAP31, TNFRSF10B, RAB3IP, PLCB2, ZNF706, NRN1, ZNF395, RIT2, NDUFA3, SPAG9, RFX2, XK, PGRMC1, FAM20B, AGTPBP1, BSN, SLC12A5, EFEMP2, CARTPT, PARP14, NAP1L5, FHL2, CTPS1, LDLRAP1, DOK6, ACTR6, PHGDH, TBC1D9, CHST15, TPRG1L, HHEX, IDH2, PRKX, HNRNPC, PRKRA, ELAVL4, ZNF189, PTH1R, SLC8B1, INA, GBP2, GCC1, NECAB1, FYCO1, AHNAK2, HDGFL3, DAB2, CPNE9, PLAAT4, YBX1, NDP, ATP1B1, EMC1, PGAP1, DARS1, SERTAD3, PLOD1, MINDY3, RPL7L1, SHISAL1, YIPF5, CYRIB, GIMAP7, HPRT1, TRAPPC2, RCAN2, NDFIP1, NKX6-2, EPAS1, PHF2, FAM13B, ATP6V1G2, FSTL1, EGR3, ZMYM4, HAVCR2, HAPLN4, SMAP2, PAN2, BAZ2B, CD68, ST8SIA5, RYR3, HACL1, AKAP7, GYPC, CRTC3, KCNB2, SRSF11, AATF, BCAS1, CDH10, TDP2, PPP3CA, MYO5A, USP14, TCF12, CARD9, KIT, KIFAP3, ADCY4, OAS2, SMARCC1, DDX10, PPM1H, RPL13A, ZBTB11, SLC35A2, EPB41L5, ACTL6A, GLMN, ANKRD35, PARP12, FBXL7, GLS, CEL, TFPI, MEPE, DNM3, CHMP4A, PIK3IP1, TOMM70, SYT4, SERPINF1, HSPH1, PREX1, KLHL2, PRSS23, COQ8B, LIMA1, AHI1, AP2S1, BCL6, FES, MAP3K13, BRI3BP, TBK1, RSPH3, PLXNB1, TMEM132D, CACNA1E, DNAJA2, WDR6, EMX2, MCM6, FLVCR2, GALNT15, PCDH8, NEXMIF, RBM11, GNG3, EPS15, BCL11B, TMEM47, HPCAL1, FYN, CLDN5, ARFGEF3, HSPB1, FBXO33, RFPL2, R3HDM1, DNALI1, TOB1, TRIM47, NSF, AKR1C3, GTF2H1, CIB1, TMEM121B, ISG20, COL5A2, EXOC6, TUBB6, NOTCH4, CRIP1, HERC1, ELAVL2, BSCL2, CLCC1, PDYN, DNM1L, PMVK, GPRASP2, GLRX2, GPD1L, PLK2, NINJ1, RABL2B, GPT2, GRM1, ACACB, SPINT2, LAPTM5, KIAA0319, PLPP6, ZSWIM8, ANGPT2, NCALD, PREPL, NDRG2, DDR1, RND1, UNG, ANO4, TYW1B, KIF21A, PAM, VASH1, DNAJB14, PRPF3, SCAMP1, VAMP3, FAM167A, COPS3, SPR, UTP3, S100A4, BTBD10, MYL12A, EFNB3, SEC61A2, CGNL1, AP3B1, CLTA, AIF1L, PHF21A, SYN2, TEAD2, BEX5, ATP1A1, FGF9, RNASEH2B, DLX5, PDP1, ABCC12, MNAT1, ARNT2, PRPS1, UQCRH, FAM47E, LGI4, KCNJ8, GPR37L1, RBM17, APH1A, PPFIBP2, POLR3C, ROCK2, KCTD16, CBS, AGPAT4, KHDRBS3, TEAD4, CDCA5, MT1M, GIMAP8, CTBS, COCH, KANK3, GSTP1, BGN, VPS35, MTHFD1L, PRCP, C1QL3, SNAP25, FAM89A, GHR, GRIN2A, KGD4, SORCS2, PLEKHG1, RSL24D1, TOB2, CKMT2, TCERG1, BASP1, RPL11, CNN3, ATP6V1D, TERF1, UBLCP1, DNAJC27, TMEM200A, MTX2, TBC1D7, STXBP1, S100A6, DUS4L, CARD8, CXADR, PIEZO1, VPS50, IRAG1, ZC3H12B, SH3BGRL2, PSMG4, GAL3ST4, GALNTL5, WASF2, NCKAP1L, ASIC2, PACSIN1, CAP2, FRMPD4, MRPS10, NNAT, GLRA2, P4HTM, ZNF667, MT1X, NFIA, AIDA, ZBTB21, SEC24D, CDK20, HPCAL4, HMGCS1, UAP1, PTN, RAPGEF2, MEF2C, CCPG1, EFCAB14, MAD2L2, VEZF1, CDC42EP5, PLCXD3, CLTB, HNRNPUL1, PRICKLE2, GJA4, ENAH, VEGFB, MBLAC2, PRKCH, WWC3, SLC6A9, FAM133A, KIAA0232, TMEM216, IDH3A, MBP, ZNF721, KLHL21, CCDC85A, DCLK1, UIMC1, UBA3, RANBP9, SSX2IP, RAD1, RNF130, TNFRSF1A, SAP18, GAB2, GSDME, NKX2-2, TCEA3, DDIT4, ELF1, MAL2, PSD2, ALDH1L1, HTRA1, WWC1, DTD1, PLSCR3, MTMR6, PREP, FARP1, EPHA3, ARHGAP17, ABCC5, DAPK1, GABARAPL1, A2M, ADA, FCRLB, EFR3A, NSG1, FABP3, PLCD1, ADORA3, SMYD3, DCAF6, EZR, PMS1, CHGB, SATB1, PTGS2, ZNF184, PLEKHA5, RSBN1, RNF175, CCDC3, HVCN1, MCM7, YWHAB, SOWAHC, TAP1, PDGFD, THUMPD1, TRIP10, BNIP3L, RAB11A, TMEM70, IMPDH1, MAPK1, TBL1X, GGH, COBL, TTC23, CMAS, COG1, SYNDIG1, IDS, FAT3, TMEM140, CTDSPL, JAZF1, VWA8, TJP1, TRIP13, TUBA4A, PACS2, IFI27L2, NELL2, HEPACAM, PRKAR1B, SULT4A1, SCN3B, ATP2B3, EFHD1, MTMR7, GALNT11, WSCD1, SNCA, FGD5, SLC17A8, CTSH, PRODH, SLC52A2, PSMB8, CHST3, RGS7BP, SCG2, TNS3, SYK, LRATD2, ACTN2, PEG3, SOX9, NAA50, RPS17, LRRK1, KLHL29, KLF15, TESPA1, KDSR, MIF4GD, OCA2, ESRRG, TMEM158, TCF7L2, CDC50A, SNAP47, DOCK3, ERCC3, LILRA2, CADPS, IFITM3, VAT1, GSDMD, SH3TC1, CYP26B1, ZEB2, FAM131A, TTC33, SEC11A, RBM24, AQP11, CNTN3, NBEA, SRSF7, ITGB1, CHST6, ASRGL1, EIF2S1, TSPO, NUDT11, BHLHE41, MPPED1, TBCE, ACTL6B, PABPC1L2A, PGGHG, SYBU, BEX2, STK39, GPAM, SNAP91, CDKN1A, LIN7B, PRPH2, CDK6, STK4, SRRM2, LZTR1, PHF11, CCNO, STAT1, ECPAS, SLC1A7, EPHA4, TTYH1, HMBOX1, VRK1, CHCHD7, EPOR, ADORA2A, RTN4IP1, WDR20, LTBR, PLCG1, C5, DACH2, SNX10, TCTN1, TBCC, SPIDR, NUPR1, CXCL1, TP53INP1, RPS2, RAB31, KLHL4, CADPS2, CDKL2, PSMG1, PPP1R14C, TRIL, TTC38, FAM107A, ZMAT4, CNTN6, RPL37A, ZCCHC17, HCN1, NECAP2, MSN, CFB, PGLS, DMWD, EHD3, IBTK, MICU1, TSPAN4, PLEKHB1, CAMSAP2, CASC3, ANP32B, RNASET2, ZIC3, OSBPL10, TRIP6, DRAM1, IL17D, CBLN4, SYT11, KCTD1, PUM1, POGK, PDIK1L, TPPP, TRNP1, MAOA, TRIOBP, SNRPA1, FMO3, DNAJC25, PACSIN2, ZNF664, FAM135B, PRDM8, REEP5, OSBPL2, TSHZ2, NFKBIZ, DAG1, TMEM35A, RPS6KA5, ADPRHL1, KBTBD6, CCDC14, PCDH20, LRFN5, SUSD2, PCMT1, BCL3, DYNC1H1, KCNA5, MAGI3, TRIM48, SH3GL3, ZDHHC13, LONP2, HAUS4, PTH2R, TLL2, ADIPOR2, GIMAP5, GABRA5, ANXA6, ZFP36L1, GPR88, CHST7, GARRE1, TMEM119, RFTN2, TENM4, DENND5B, IFI27, METRNL, ASPHD2, TOX, SH3BP4, RHPN2, PPP1R14B, PEX5L, UQCRHL, BAZ1B, FRG1, RASAL3, PDPN, WASF1, CCDC91, CEBPA, FERMT2, TUBGCP5, TRO, TUBB3, ARL3, PPP1R16A, PLEKHG3, JADE3, LARGE1, MCUR1, RPP40, DPYSL3, DPP9, NME4, CUX1, CHCHD6, UBA5, TUFT1, TP53INP2, LYRM7, PABPC1, TCF3, DDAH2, FAM181B, RPS6KA1, STK40, TRMT10C, NT5C2, SLC35B4, FKBP1B, MFNG, STEAP2, XKR4, INPP4B, SLITRK3, PHKG1, ATP6V1F, GRP, RNF114, PUM2, SRPK1, BICRAL, APOC1, EIF1AX, CD47, ENPP5, MSRA, ACADVL, HLA-A, DUSP23, RAMP1, CANX, GNG2, ZNF219, NFKB1, GRIA2, VAMP1, FOXJ1, HEY2, SLC9A9, STX12, ZNHIT6, ADRB2, ZBED1, YIPF6, PRC1, FBXO34, MDGA2, MAL, GPR83, FILIP1, VAMP5, LILRB3, SMIM43, EIF2B3, JPT1, ZHX2, KCNV1, ARF3, FOXO4, TRIM51, GPR6, NAP1L2, MYO10, RASSF2, RYR2, CDC7, ECHDC2, RASGRP1, EPHX4, SH3GL2, CDH13, TPD52, CLEC14A, PCLO, SYNPR, RHOC, LRRC7, FLNB, HES6, NSRP1, OLFM1, HSPA12B, CASZ1, SLC25A18, TMED1, SLC17A6, RDX, SVOP, SLC25A12, UBE2E2, MPHOSPH8, SPHKAP, VIP, PABPC1L2B, PLIN3, MAP2, BRWD1, TRAPPC6B, CITED2, IMPA1, TAGLN3, MCM4, ANTXR2, MT1G, TOMM20, BCL6B, TRIM56, DAW1, DBI, ZCCHC12, CDK4, ZCCHC24, MAPKAPK3, LEF1, PLEKHO2, SPOCK1, IER5, EGR1, NR2E1, ZBTB20, ARMCX4, DIRAS2, PRKCI, PTGDR2, ABRAXAS2, GDAP1, MRTFB, MT1F, TPM2, PLCG2, AHCYL1, GRM8, GAD2, VTA1, GPR137C, RTN1, GUCY1B1, FAM234B, TBC1D16, FAM174B, STAU2, PCP4, OLIG2, TMEM204, GRIN3A, GPSM3, CCK, MTCP1, FANCL, MPPED2, PHLDB1, ACKR3, ETS1, OAF, CNP, ADGRA2, MSRB3, ODAD3, PRNP, NFKBIA, MAPK4, EID1, BTBD8, MGAT1, PKN2, CYP51A1, ACTA2, ADO, CERS2, DHRS3, TNK2, GMPR, PYGM, PJA2, FCGRT, TP53BP2, ADAMTS8, ARHGEF3, TICAM2, CALM3, CDH5, ID3, ITPRIP, UBQLN1, IFITM1, ASAP3, NIBAN2, KISS1R, TSPAN31, YPEL1, NCEH1, PAPLN, ARHGEF10, SMG5, FZD4, ACSBG1, KCTD15, TBC1D9B, RBM3, PGM5, SMARCC2, RGS7, MOV10, RASGRP3, DDX24, PISD, CSK, KLHL5, CBLN2, ERC2, B3GNT6, MOBP, DENND5A, IRAG2, SLC7A14, LRRC47, TMEFF2, MCTP1, PPL, FGFRL1, CEP41, NOP53, LZTFL1, FSTL5, CDK14, CWF19L1, PIGZ, LRRN3, SMARCA1, DUSP8, LRRC4C, TIMP1, YPEL5, KIAA0753, ADARB2, AMOT, COL20A1, FH, SLC38A3, METRN, CSRP1, DCAF16, TMEM130, GLS2, ECT2, TGFB1I1, IRF8, MT1A, PTPN4, TPP1, UCHL1, MAMLD1, UGGT2, RAB34, TBC1D2B, RRP12, B4GALT5, STMN4, KCTD8, PAK4, MECOM, RSPO2, ROM1, CDR2, PLEKHM2, TMEM163, TMT1B, LYPD1, EAF1, RASL12, COQ10B, CPT2, DNAJA3, PWWP3B, ANKRD20A1, LARP1, ATP2B1, ACOT11, EMILIN2, TMEM219, RHOBTB3, PAK1, SYNC, LRRC8A, HS1BP3, ACER3, CDH12, SYT13, ELAPOR1, ALDH2, CBX7, SRP72, SLC38A1, BCAS2, UBE2L3, SPEN, ADAM23, ADORA2B, SOX8, DCAF12, NOTCH1, OPRK1, NPTX2, COPG2, NIF3L1, AFF2, SERTAD1, FZD9, PNMA8A, ARRB1, NEUROD6, MTMR9, CFI, USP46, PPP1R12A, MS4A14, SYT1, MARF1, KIF3A, SEC14L2, KCNJ10, MAPK9, EAPP, DNAJC15, PGBD1, TNFRSF21, CPNE4, KANK2, PC, TMEM169, LDB2, DNAI7, CDK5R1, PALD1, CACNA2D3, NELL1, NLGN1, EHBP1L1, DAGLA, PRSS3, DDX54, PPFIA4, LAMA5, IDI1, EHD4, ACAA2, OPTN, MED10, FZD7, ATPAF1, SYNJ1, FBXL2, SRD5A1, TGFB3, ZNF467, MAGEE1, TMEM100, STK38, APBA2, SMAD6, GOT1, PGBD5, FKBP5, CMTM8, BMP7, ARHGAP32, PAQR8, WASL, ARPC5L, EPHA5, NPL, CRACR2B, NEFH, MYOT, YARS1, PPBP, C1QTNF5, CLIP3, XPC, HDAC1, ARHGAP44, EGFLAM, SST, CX3CL1, TMOD1, IER3, RBFOX2, NDN, MT3, ERMN, CEBPD, NT5C, FOXJ3, MRPL32, GAS2, INSIG2, EEF1D, LRCH4, SERPINI1, PHYHD1, TOGARAM1, TTC9, TMEM150A, S100A16, EPM2AIP1, STAMBPL1, MLKL, GATAD2A, ARHGDIB, ITGA5, FSTL3, FRZB, TMEM54, TMSB10, ZYG11B, TCEAL6, TMEFF1, CDK2AP1, CABLES1, RIPOR3, UBA7, PPP3CB, THAP10, FGD3, PLCD3, CNKSR3, CNIH3, TMBIM6, KL, MRO, SEMA4F, SRRM4, ALDH4A1, PLCL2, CLTC, PLIN2, COL1A2, LMO7, REEP1, RIN2, FTL, CDS2, ASH2L, SERF2, HMGN5, TCERG1L, RGMA, CHD7, NEDD4L, PRDX6, ST3GAL5, KCND2, HLF, TSKU, MAP2K4, TMPRSS5, TAX1BP3, KAT2B, PLIN4, ARHGAP20, OXR1, NAP1L3, ATRNL1, PODXL, ADAMTS1, CD99, SLCO2B1, HSPB8, TMX4, ELOVL4, SNX4, NKIRAS1, TANC2, PHACTR3, VSIG4, BPTF, RPS9, FAM117B, BBOX1, CD63, COLGALT2, TUBB2A, LYL1, HNRNPH2, AFTPH, RPS19BP1, RAB33A, DSTYK, ANKRD40, TPST2, SLCO4A1, PPP1R3F, KIF1C, SALL2, OSBPL3, PPEF1, HBQ1, CHGA, SEMA3A, RFXANK, RNMT, RELL2, SAFB2, GNAI1, ELMOD1, PTPRT, ARHGAP9, ST6GALNAC6, MORN4, SHTN1, FAH, LSM6, GPRASP1, TLE1, RALY, RBPJ, PBX3, UHRF1, PI4KA, GPR22, RHOQ, MGST2, AIFM3, ZNF609, MAP2K1, CMYA5, CTDSP2, ADCY1, ZNF397, CCT6B, TRIM2, GLTP, KCNK1, ACSS3, GATB, SRSF12, ITPR3, MTCH1, TOP3B, WAS, SLC26A4, CTXN1, DCP2, ENTPD3, INPPL1, NOMO2, TMEM176A, FOXD4L1, MAP3K9, SACS, GRIN2C, POU3F2, RAB15, RPRML, RAP1GAP, HLA-E, CA10, NKAIN2, ADGRL2, ICAM2, PPP1R3C, MYCBP2, EID2B, ATCAY, FCN3, TRIM33, RBM4B, FOXQ1, DNASE2, BZW2, UBE2N, ST13, MFSD6, SKP1, ADCYAP1, CFLAR, FAR2, H2BC21, CSTF3, TMEM151B, MAK16, RNF14, INHBB, NAPB, FBRS, GOT2, SATB2, BARD1, AVPI1, CHSY3, SRPK2, JAG1, KIF5A, VCAN, BCAT2, PRPS2, PPP2R2B, PPP2CA, HELZ2, FAM149B1, FOXC1, NDRG1, LRP5, CISD1, KCNN2, TCEAL2, RBP4, P3H2, NUDT16, OGA, PTAR1, NECAP1, KATNIP, INSM2, ICAM3, RND2, ZBTB42, UBE2V2, GFAP, STXBP5, GPRC5B, EML3, ZIC2, COPG1, HERC5, CLDN15, RETREG1, HCCS, OPN3, ZNF711, POPDC3, DNAJB6, TSPYL1, NACC2, CHRM3, RGS2, DOCK6, MRPL1, SERTAD4, TMEM97, MPP1, TST, CEBPB, KIF5B, ZNF331, ARHGAP30, RHOJ, SFXN5, SMOX, VPS36, HSPB3, FOXN2, YTHDF2, CYP2C8, COLGALT1, XAF1, AGK, GABBR2, BAG5, IGSF3, CALM1, SLF1, NDUFC2, TUBA1B, KLC1, NECTIN2, SAP30L, RELCH, MGLL, MIF, FBL, ARHGEF6, PLCH1, S100A10, RPL14, GIMAP1, NME5, YWHAH, RHOG, RWDD2A, ABCA1, PMPCB, SEC14L1, ATL1, PPP3R1, PHACTR4, TYRP1, MAP3K5, PI16, VAT1L, LIN7C, AHNAK, MT2A, SEMA4B, PIP4K2C, KCNMA1, STAM, MYH9, CCND1, F12, EPHX2, CACNB2, MAFF, KCNS2, TXNIP, DENR, STARD8, OTOS, PEX11B, PECAM1, RAB40B, STRBP, PAMR1, RHBDF1, DCBLD2, WDR54, ITPRID2, ZNF365, CYTH2, CYP27A1, ZNF25, SLC39A10, ESAM, MARK1, PHLPP1, EPM2A, SS18L1, KCNB1, ZNF621, KRT222, WDR7, CLIC1, CAMKV, ZDHHC17, PTBP1, SLC30A3, SLC6A12, LPP, SNTA1, ARAP3, TTPAL, TRPC4AP, ADAP2, ASCC2, RGS4, MET, COPS2, TBC1D19, HES1, RAB22A, KCNG3, RGL2, TBPL1, C2CD2, CD2BP2, SLC19A3, GPRASP3, DHPS, RNFT2, DLX1, AMN1, SOX4, STAT4, LEMD3, NCOA7, NSG2, PAK5, VPS33B, CHN1, MAGI2, UBQLN2, CMBL, STAT5A, ELAVL1, LAMC1, REPS2, SV2B, PRKCE, KLF4, VNN2, PCDH19, ZFYVE21, CIRBP, YWHAG, FNDC3B, FAM162A, SLC44A2, B4GALT6, KIF3C, PLPPR4, EGR2, PAPSS1, CENPF, CHSY1, ANO3
